Paper: PMC10183033
Gene lists read by software from the paper's tables and supplementary files (Rummagene). Names were converted to human gene symbols, whatever the organism studied; row order is not kept.

Column: 42003_2023_4902_MOESM6_ESM.xlsx-Sheet1-Unnamed_1
Caption: were not decreased in their relative abundance when compared to Sham mice (Supplementary Data **4**)  Supplementary Data 4
Genes (79): ACTN2, ACTN3, AK1, ALDOA, AMPD1, ANXA6, APOA2, ARIH1, ARL8B, ATL2, ATP1A2, ATP2A1, CA3, CACNA1S, CAPN3, CAVIN1, CKM, DAG1, DDB1, DES, EEF1A2, EEF2, ENO3, FHL1, FKBP1A, FKBP3, FUNDC2, GAPDH, HACD1, HBA1, HBD, JPH2, KLHL41, LDHA, MB, MYBPC2, MYBPH, MYH1, MYH4, MYH7, MYL1, MYL11, MYO18A, MYOZ3, OBSCN, OSBP, PACSIN3, PGAM2, PGK1, PKM, PPP3CA, PSMA2, PSMD1, PSMD4, PYGM, REEP5, RPS10, RPS21, RYR1, SLC16A3, SMOX, SYNPO2, TMEM38A, TNNC2, TNNI2, TNNT3, TPI1, TPM1, TPM2, UBE2D2, UBE2L3, UBE2N, UFD1, UGP2, USP5, VAMP5, VCP, VDAC1, YARS1

Column: 42003_2023_4902_MOESM4_ESM.xlsx-Supp_Data_1_Ubiscan_all_peptide-Protein_ID
Caption: Given that MuRF**1**  Supplementary Data 1-2
Genes (262): ABCC9, ACSL1, ACTN2, ACTN3, ADRM1, AHSG, AK1, AKAP12, ALAD, ALB, ALDOA, AMPD1, AMPD3, ANKRD23, ANKRD31, ANXA6, APOA2, APOC1, ARHGAP21, ARHGEF6, ARIH1, ARL6IP5, ARL8B, ASB2, ATL2, ATP1A2, ATP2A1, ATP7B, BIN1, BIRC6, BRAP, BSN, C4orf54, C5orf15, CA3, CACNA1S, CAPN3, CAV1, CAVIN1, CAVIN2, CAVIN4, CCDC80, CDC42, CHTOP, CKM, CLIC5, CNGA4, COL1A2, COQ8A, CRYAB, CSPG4, CTBP2, CUL3, DAG1, DCN, DCSTAMP, DDB1, DES, DMD, DNAJA2, DOCK2, DSG3, EEF1A2, EEF1D, EEF2, ENO3, ERC1, FAM170A, FBXO32, FBXO40, FEZF2, FHL1, FKBP1A, FKBP3, FLNC, FMN2, FUNDC2, GANC, GAPDH, GLDN, GLUD1, GPR183, GTF2F1, GTF3C5, H1-0, H1-2, H2AC20, H2AJ, HACD1, HADHB, HBA1, HBD, HDX, HK2, HSPA8, HSPE1, IDE, IFT56, IGFBPL1, IL16, INSRR, IQSEC3, IRX6, ITCH, ITGB1, ITM2A, ITM2B, ITM2C, JAK1, JPH1, JPH2, KDM4C, KDM5B, KLHL31, KLHL41, KLHL6, KNTC1, LAMTOR1, LAPTM4A, LDHA, LDLR, LONP2, LRRIQ3, LRRK2, LYPLA1, MACROH2A1, MAP2K6, MB, MEOX2, MSL2, MYBPC2, MYBPH, MYH1, MYH4, MYH7, MYL1, MYL11, MYLK2, MYO18A, MYOZ3, MYPN, NAE1, NAV3, NEDD8, NGLY1, NRAP, NRIP3, OBSCN, OSBP, OTUB1, PACSIN3, PATJ, PCNA, PDE4DIP, PDLIM3, PFKM, PGAM2, PGK1, PGM1, PKM, PLPP3, PORCN, PPP3CA, PRPS1, PSMA2, PSMD1, PSMD13, PSMD4, PTPRC, PYGM, RABGEF1, RAC1, RAD23A, RAD23B, REEP5, RHOA, RHOB, RNF185, RNF20, RPL18A, RPL19, RPL27A, RPL30, RPL31, RPL6, RPS10, RPS18, RPS2, RPS20, RPS21, RPS27A, RPS4X, RYR1, SCG2, SCN4A, SCN4B, SEMA3A, SERPINF2, SH3BP4, SLC15A1, SLC16A3, SLC38A12, SLC38A3, SLC43A1, SMIM11, SMIM14, SMOX, SNAP23, SORCS3, SQSTM1, STX4, SV2A, SYNM, SYNPO, SYNPO2, TECR, THBD, THBS3, TIPRL, TMEM186, TMEM38A, TMEM71, TNNC2, TNNI2, TNNT3, TPH1, TPI1, TPM1, TPM2, TRAFD1, TRAPPC14, TRDN, TRIM54, TRIM63, TRIO, TSPOAP1, TTL, UBA1, UBE2D2, UBE2L3, UBE2N, UBR3, UBXN1, UFD1, UGP2, USP25, USP4, USP42, USP5, VAMP5, VAPA, VCP, VDAC1, VDAC2, VDAC3, VPS13C, WNT3, WWP1, XIRP2, YARS1, ZFAND2B, ZNF592

Column: 42003_2023_4902_MOESM4_ESM.xlsx-Supp_Data_2_UBISCAN-Unnamed_1
Caption: Given that MuRF**1**  Supplementary Data 1-2
Genes (121): ACTN2, ACTN3, ADRM1, AK1, ALB, ALDOA, AMPD1, ANKRD31, ANXA6, APOA2, ARHGAP21, ARIH1, ARL8B, ATL2, ATP1A2, ATP2A1, BSN, C4orf54, CA3, CACNA1S, CAPN3, CAVIN1, CKM, DAG1, DDB1, DES, DSG3, EEF1A2, EEF2, ENO3, FAM170A, FBXO32, FEZF2, FHL1, FKBP1A, FKBP3, FUNDC2, GAPDH, GLDN, GTF2F1, HACD1, HBA1, HBD, INSRR, ITCH, ITM2B, JPH2, KDM4C, KLHL41, LDHA, LRRK2, MB, MEOX2, MSL2, MYBPC2, MYBPH, MYH1, MYH4, MYH7, MYL1, MYL11, MYO18A, MYOZ3, NAE1, NGLY1, OBSCN, OSBP, PACSIN3, PCNA, PGAM2, PGK1, PKM, PPP3CA, PSMA2, PSMD1, PSMD4, PYGM, RAD23A, REEP5, RHOB, RPS10, RPS21, RYR1, SH3BP4, SLC16A3, SLC38A12, SLC38A3, SLC43A1, SMIM11, SMOX, SQSTM1, SYNPO2, THBS3, TIPRL, TMEM186, TMEM38A, TMEM71, TNNC2, TNNI2, TNNT3, TPH1, TPI1, TPM1, TPM2, TRAFD1, TRAPPC14, TRIM63, UBE2D2, UBE2L3, UBE2N, UBR3, UBXN1, UFD1, UGP2, USP5, VAMP5, VCP, VDAC1, VPS13C, WNT3, YARS1
